Paper: PMC2440550
Gene lists read by software from the paper's tables and supplementary files (Rummagene). Names were converted to human gene symbols, whatever the organism studied; row order is not kept.

Column: 1476-4598-7-58.nxml--Gene
Caption: over-expression (2.2 to 6.0-fold) of genes with 5p gain relative to GAPDH expression (Table **1**)  Over expressed genes as a consequence of chromosome 5p gain in cervical cancerOSMRBASP1C5orf28TRIP13NNTTARSPAIP1SDHANDUFS6BRD9FASTKD3RAD1BXDC2SKP2C5orf22POLSRNASEN
Genes (17): OSMR, RAD1, BRIX1, BASP1, DROSHA, BRD9, NNT, FASTKD3, PAIP1, TRIP13, TMEM267, TENT4A, SDHA, C5orf22, TARS1, SKP2, NDUFS6
